Paper: PMC5622171
Source: Rummagene, which extracts columns of genes from supplementary tables. Genes are given as human symbols even where the study used another organism, and not in the table's order.

Column: 41467_2017_780_MOESM3_ESM.xlsx-Kinascan_Results-Supplementary_Data_1_Selectivity_profiling_of_SPA70_against_a_panel_of_384_kinases
Caption: promoter of CYP3A4 27, a transcriptional target of hPXR, we screened a library of **1**  Supplementary Data 1
Genes (344): AAK1, ABL2, ACVR1, ACVR1B, ACVR2A, ACVR2B, ACVRL1, AKT1, AKT2, AKT3, ALK, ANKK1, AURKA, AURKB, AURKC, AXL, BLK, BMP2K, BMPR1A, BMPR1B, BMPR2, BMX, BRAF, BRSK1, BRSK2, BTK, CAMK1, CAMK1D, CAMK1G, CAMK2A, CAMK2B, CAMK2D, CAMK2G, CAMK4, CAMKK1, CAMKK2, CASK, CDC42BPA, CDC42BPB, CDC42BPG, CDK11A, CDK11B, CDK13, CDK14, CDK15, CDK16, CDK17, CDK18, CDK2, CDK3, CDK5, CDK7, CDK8, CDK9, CDKL1, CDKL2, CDKL3, CDKL5, CHEK1, CHEK2, CHUK, CILK1, CIT, CLK1, CLK2, CLK3, CLK4, COQ8A, COQ8B, CSF1R, CSK, CSNK1A1, CSNK1A1L, CSNK1D, CSNK1E, CSNK1G1, CSNK1G2, CSNK1G3, CSNK2A1, CSNK2A2, DAPK1, DAPK2, DAPK3, DCLK1, DCLK2, DCLK3, DDR1, DDR2, DMPK, DSTYK, DYRK1A, DYRK1B, DYRK2, EGFR, EIF2AK1, EIF2AK2, EPHA1, EPHA2, EPHA3, EPHA4, EPHA5, EPHA6, EPHA7, EPHA8, EPHB1, EPHB2, EPHB3, EPHB4, EPHB6, ERBB2, ERBB3, ERBB4, ERN1, FER, FES, FGFR1, FGFR2, FGFR3, FGFR4, FGR, FLT1, FLT3, FLT4, FRK, FYN, GAK, GRK1, GRK4, GRK7, GSK3A, GSK3B, HCK, HIPK1, HIPK2, HIPK3, HIPK4, HUNK, IGF1R, IKBKB, IKBKE, INSR, INSRR, IRAK1, IRAK3, IRAK4, ITK, KDR, KIT, LATS1, LATS2, LCK, LIMK1, LIMK2, LRRK2, LTK, LYN, MAK, MAP2K1, MAP2K2, MAP2K3, MAP2K4, MAP2K5, MAP2K6, MAP2K7, MAP3K1, MAP3K10, MAP3K11, MAP3K13, MAP3K15, MAP3K19, MAP3K2, MAP3K20, MAP3K3, MAP3K4, MAP3K5, MAP3K6, MAP3K9, MAP4K1, MAP4K2, MAP4K3, MAP4K4, MAP4K5, MAPK1, MAPK10, MAPK15, MAPK3, MAPK7, MAPK8, MAPK9, MAPKAPK2, MAPKAPK5, MARK1, MARK2, MARK3, MARK4, MAST1, MATK, MELK, MERTK, MET, MINK1, MKNK1, MKNK2, MST1, MST1R, MTOR, MUSK, MYLK, MYLK2, MYLK4, MYO3A, MYO3B, NEK1, NEK11, NEK2, NEK3, NEK4, NEK5, NEK6, NEK7, NEK9, NIM1K, NLK, NTRK1, NTRK2, NTRK3, NUAK1, NUAK2, OSR1, PAK1, PAK2, PAK3, PAK4, PAK5, PAK6, PDGFRA, PDGFRB, PDPK1, PHKG1, PHKG2, PI4KB, PIK3C2B, PIK3C2G, PIK3CA, PIK3CB, PIK3CD, PIK3CG, PIM1, PIM2, PIM3, PIP4K2B, PIP4K2C, PIP5K1A, PIP5K1C, PKMYT1, PKN1, PKN2, PLK1, PLK2, PLK3, PLK4, PRKCD, PRKCE, PRKCH, PRKCI, PRKCQ, PRKD1, PRKD2, PRKD3, PRKG1, PRKG2, PRKX, PTK2, PTK2B, PTK6, RAF1, RET, RIOK1, RIOK2, RIOK3, RIPK1, RIPK2, RIPK4, ROCK1, ROCK2, ROS1, RPS6KB1, SBK1, SGK3, SIK2, SIK3, SLK, SNRK, SRC, SRMS, SRPK1, SRPK2, SRPK3, STK10, STK11, STK16, STK17A, STK17B, STK24, STK25, STK26, STK3, STK32A, STK32B, STK32C, STK33, STK35, STK36, STK38L, STK39, SYK, TAOK1, TAOK2, TAOK3, TBK1, TEC, TEK, TESK1, TGFBR1, TGFBR2, TIE1, TLK1, TLK2, TNIK, TNK1, TNK2, TNNI3K, TRPM6, TSSK1B, TTK, TXK, TYRO3, ULK1, ULK2, ULK3, VRK2, WEE1, WEE2, ZAP70

Column: 41467_2017_780_MOESM3_ESM.xlsx-Kinascan_Results-Unnamed_2
Caption: promoter of CYP3A4 27, a transcriptional target of hPXR, we screened a library of **1**  Supplementary Data 1
Genes (371): AAK1, ABL1, ABL2, ACVR1, ACVR1B, ACVR2A, ACVR2B, ACVRL1, AKT1, AKT2, AKT3, ALK, ANKK1, AURKA, AURKB, AURKC, AXL, BLK, BMP2K, BMPR1A, BMPR1B, BMPR2, BMX, BRAF, BRSK1, BRSK2, BTK, CAMK1, CAMK1D, CAMK1G, CAMK2A, CAMK2B, CAMK2D, CAMK2G, CAMK4, CAMKK1, CAMKK2, CASK, CDC42BPA, CDC42BPB, CDC42BPG, CDK11A, CDK11B, CDK13, CDK14, CDK15, CDK16, CDK17, CDK18, CDK19, CDK2, CDK3, CDK4, CDK5, CDK7, CDK8, CDK9, CDKL1, CDKL2, CDKL3, CDKL5, CHEK1, CHEK2, CHUK, CILK1, CIT, CLK1, CLK2, CLK3, CLK4, COQ8A, COQ8B, CSF1R, CSK, CSNK1A1, CSNK1A1L, CSNK1D, CSNK1E, CSNK1G1, CSNK1G2, CSNK1G3, CSNK2A1, CSNK2A2, DAPK1, DAPK2, DAPK3, DCLK1, DCLK2, DCLK3, DDR1, DDR2, DMPK, DYRK1A, DYRK1B, DYRK2, EGFR, EIF2AK1, EIF2AK2, EPHA1, EPHA2, EPHA3, EPHA4, EPHA5, EPHA6, EPHA7, EPHA8, EPHB1, EPHB2, EPHB3, EPHB4, EPHB6, ERBB2, ERBB3, ERBB4, ERN1, FER, FES, FGFR1, FGFR2, FGFR3, FGFR4, FGR, FLT1, FLT3, FLT4, FRK, FYN, GAK, GRK1, GRK4, GRK7, GSK3A, GSK3B, HCK, HIPK1, HIPK2, HIPK3, HIPK4, HUNK, IGF1R, IKBKB, IKBKE, INSR, INSRR, IRAK1, IRAK3, IRAK4, ITK, JAK1, JAK2, JAK3, KDR, KIT, LATS1, LATS2, LCK, LIMK1, LIMK2, LRRK2, LTK, LYN, MAK, MAP2K1, MAP2K2, MAP2K3, MAP2K4, MAP2K5, MAP2K6, MAP2K7, MAP3K1, MAP3K10, MAP3K11, MAP3K12, MAP3K13, MAP3K15, MAP3K19, MAP3K2, MAP3K20, MAP3K3, MAP3K4, MAP3K5, MAP3K6, MAP3K7, MAP3K9, MAP4K1, MAP4K2, MAP4K3, MAP4K4, MAP4K5, MAPK1, MAPK10, MAPK11, MAPK12, MAPK13, MAPK14, MAPK15, MAPK3, MAPK4, MAPK6, MAPK7, MAPK8, MAPK9, MAPKAPK2, MAPKAPK5, MARK1, MARK2, MARK3, MARK4, MAST1, MATK, MELK, MERTK, MET, MINK1, MKNK1, MKNK2, MST1R, MTOR, MUSK, MYLK, MYLK2, MYLK3, MYLK4, MYO3A, MYO3B, NEK1, NEK11, NEK2, NEK3, NEK4, NEK5, NEK6, NEK7, NEK9, NLK, NTRK1, NTRK2, NTRK3, NUAK1, NUAK2, OXSR1, PAK1, PAK2, PAK3, PAK4, PAK5, PAK6, PDGFRA, PDGFRB, PDPK1, PHKG1, PHKG2, PI4KB, PIK3C2B, PIK3C2G, PIK3CA, PIK3CB, PIK3CD, PIK3CG, PIM1, PIM2, PIM3, PIP4K2B, PIP4K2C, PIP5K1A, PIP5K1C, PKMYT1, PKN1, PKN2, PLK1, PLK2, PLK3, PLK4, PRKAA1, PRKAA2, PRKACA, PRKACB, PRKCD, PRKCE, PRKCH, PRKCI, PRKCQ, PRKD1, PRKD2, PRKD3, PRKG1, PRKG2, PRKX, PRP4K, PTK2, PTK2B, PTK6, RAF1, RET, RIOK1, RIOK2, RIOK3, RIPK1, RIPK2, RIPK4, ROCK1, ROCK2, ROS1, RPS6KA1, RPS6KA2, RPS6KA3, RPS6KA4, RPS6KA5, RPS6KA6, RPS6KB1, SBK1, SGK3, SIK1, SIK2, SLK, SNRK, SRC, SRMS, SRPK1, SRPK2, SRPK3, STK10, STK11, STK16, STK17A, STK17B, STK24, STK25, STK26, STK3, STK32A, STK32B, STK32C, STK33, STK35, STK36, STK38, STK38L, STK39, STK4, SYK, TAOK1, TAOK2, TAOK3, TBK1, TEC, TEK, TESK1, TGFBR1, TGFBR2, TIE1, TLK1, TLK2, TNIK, TNK1, TNK2, TNNI3K, TRPM6, TSSK1B, TTK, TXK, TYK2, TYRO3, ULK1, ULK2, ULK3, VRK2, WEE1, WEE2, YES1, ZAP70
